Gene lists read by software from the paper's tables and supplementary files (Rummagene). Names were converted to human gene symbols, whatever the organism studied; row order is not kept.

Genes (10): ABCB4 ABCC3 ABCC4 ABCG2 SLC15A1 SLC15A2 SLC22A8 SLC47A1 SLC47A2 SLCO2B1
Column: v1.xml-Table_3-Transporter

Paper: PMC4809631
